Source: Rummagene, which extracts columns of genes from supplementary tables. Genes are given as human symbols even where the study used another organism, and not in the table's order.

Genes (11): ACE, EPO, EPOR, HBA1, HBB, HBD, HBG1, HIF1A, NOS3, VEGFA, VHL
Column: 439_2011_Article_1084.nxml--Gene
Caption: the Adygei (three pairwise comparisons per SNP). The 95% upper boundary calculated from the **2**  Distribution of F ST outlier SNPs in each population compared with Adygei by number (left) or proportion (right)ACEEDN1EGLN1EGLN2EGLN3EPOEPORHBAHBBHBDHBG1HIF1ANOS3VEGFAVHLTotal

Genes (15): ACE, EDN1, EGLN1, EGLN2, EGLN3, EPO, EPOR, HBB, HBD, HBG1, HIF1A, NOS3, SCN2A, VEGFA, VHL
Column: 439_2011_Article_1084.nxml--GENE

Paper: PMC3312735
